Paper: PMC10861092
Source: Rummagene, which extracts columns of genes from supplementary tables. Genes are given as human symbols even where the study used another organism, and not in the table's order.

Column: pone.0298125.s006.xlsx-S5_Table-S5_Table_A_total_of_16_candidate_genes_were_screened_by_univariate_Cox_regression_analysis
Genes (16): MRPL14 QSOX1 WASF2 UBB LUZP1 PRRX1 SSR4 MFAP2 SDF2L1 GLT8D2 FBLN2 MFAP4 SFRP2 UQCC2 SH3PXD2A NR4A3

Column: pone.0298125.s007.xlsx-S6_Table-S6_Table_The_forward_and_reverse_primers_employed_for_qRT-PCR_analysis
Genes (14): GAPDH UBB SDF2L1 PRRX1 UQCC2 LUZP1 GLT8D2 NR4A3 SH3PXD2A QSOX1 MFAP4 WASF2 FBLN2 SFRP2
